Gene lists read by software from the paper's tables and supplementary files (Rummagene). Names were converted to human gene symbols, whatever the organism studied; row order is not kept.

Genes (5): AMFR, FBXO38, MARCHF3, MDM2, TRIM31
Column: v1.xml-Table_1-E3-ligase_Component

Paper: PMC10163937
